Gene lists read by software from the paper's tables and supplementary files (Rummagene). Names were converted to human gene symbols, whatever the organism studied; row order is not kept.

Genes (13): RELB, C3, GAPDH, IL1B, CCL4, DPEP2, CCL2, CD4, BIRC3, NFKB2, CCL3, IL1A, GGT5
Column: ALL-81-3171-s010.docx-0-Table_S1_Lists_of_primers_used_in_this_study

Genes (11): OLR1, IL1A, NFKB2, IL1B, CD4, CCL3, C3, RELB, CD22, BIRC3, CCL4
Column: ALL-81-3171-s010.docx-2-Table_S3_Summary_of_the_results_of_Audic_Claverie_AC_test

Paper: PMC13569634
